Paper: PMC12693828
Gene lists read by software from the paper's tables and supplementary files (Rummagene). Names were converted to human gene symbols, whatever the organism studied; row order is not kept.

Column: nutrients-17-03791.nxml-Table_4-Gene_Symbol
Genes (9): ANKS1B, CNIH3, DGKH, DSCAM, NDUFA10, PDE1C, RGS6, SMIM14, SPOCK1
